Gene lists read by software from the paper's tables and supplementary files (Rummagene). Names were converted to human gene symbols, whatever the organism studied; row order is not kept.

Genes (10): TICAM1, TLR1, TLR2, TLR3, TLR4, TLR5, TLR6, TLR7, TLR8, TLR9
Column: genes-16-00781.nxml-Table_3-Unnamed_0

Paper: PMC12294736
